Paper: PMC4574474
Source: Rummagene, which extracts columns of genes from supplementary tables. Genes are given as human symbols even where the study used another organism, and not in the table's order.

Column: pone.0138141.s008.xlsx-S_Table_S7-Supplementary_Table_S7_CRC_subtype-associated_genes; pone.0138141.s008.xlsx-S_Table_S7-Unnamed_1
Caption: genes supplemented with some of the commonly mutated CRC oncogenes and tumor suppressor genes (**S7 Table**)  CRC subtype-associated genes.(XLSX)  Click here for additional data file
Genes (48): ADK, AKAP13, AMACR, BFSP1, CD99, CDH4, CIAO3, COL4A1, CTC1, DLG4, EMB, FHIT, FIS1, FOXP1, GMDS, GYG2, HAGHL, HOXA1, HOXA2, HYDIN, KIF16B, MACROD2, MAST4, NAALADL2, NEGR1, NRG1, PACRG, PDE4D, PER1, PGM5, PLCB1, PPARGC1B, PPP1R12B, PRKAR1B, PRKG1, PRKN, PROZ, PTPRK, RAD51B, RIMS2, RIPK3, SETBP1, SLC4A4, SUMF1, UNC5D, VAC14, XG, ZBTB16

Column: pone.0138141.s008.xlsx-S_Table_S7-Unnamed_9; pone.0138141.s008.xlsx-S_Table_S7-Unnamed_10
Caption: genes supplemented with some of the commonly mutated CRC oncogenes and tumor suppressor genes (**S7 Table**)  CRC subtype-associated genes.(XLSX)  Click here for additional data file
Genes (14): ATF7IP, ERBB3, ERGIC1, EXO1, GTF2E2, HERC1, KRAS, PA2G4, PDE3A, PIK3CA, PTPRT, SHOC2, SLC22A5, XPNPEP1

Column: pone.0138141.s008.xlsx-S_Table_S7-Unnamed_18; pone.0138141.s008.xlsx-S_Table_S7-Unnamed_19
Caption: genes supplemented with some of the commonly mutated CRC oncogenes and tumor suppressor genes (**S7 Table**)  CRC subtype-associated genes.(XLSX)  Click here for additional data file
Genes (13): BRAF, CDH4, EXO1, FBXW7, FHIT, FOXP1, GMDS, PDE4B, PDE4D, PIBF1, PTPRK, UBE3C, WWOX

Column: pone.0138141.s008.xlsx-S_Table_S7-Unnamed_27; pone.0138141.s008.xlsx-S_Table_S7-Unnamed_28
Caption: genes supplemented with some of the commonly mutated CRC oncogenes and tumor suppressor genes (**S7 Table**)  CRC subtype-associated genes.(XLSX)  Click here for additional data file
Genes (23): AKAP13, ASNS, ASRGL1, CTC1, ERBB3, GTF2E2, H1-1, HOXA2, MYL6, NBEA, PDE4B, PLCB4, PPARGC1B, PRKAR1B, RIMS2, ROCK1, SLC20A2, SLC22A5, SLC3A2, SMARCC2, VAC14, XPNPEP1, ZNF33A

Column: pone.0138141.s005.xlsx-S_Table_S4-Unnamed_1
Caption: targeted next generation sequencing, which succeeded for 204 CRC samples (Fig 2, S3 and **S4**)  Gene mutation frequencies, summary.(XLSX)  Click here for additional data file
Genes (8): APC, BRAF, FBXW7, KRAS, NRAS, PIK3CA, SMAD4, TP53
